Source: Rummagene, which extracts columns of genes from supplementary tables. Genes are given as human symbols even where the study used another organism, and not in the table's order.

Genes (33): APBB1 ARHGAP6 ARHGEF17 CDC25A EPCAM GFPT1 IDH3B IL7R KCMF1 LDB1 MEF2D MKKS MMAA NAALADL2 PCBP2 PHF10 PIAS1 PLPP5 POC1A PPIE PTEN PTPRU RBM45 RIMKLB SH3BP4 TAAR5 TACC1 THRA TM2D1 TRANK1 WTAP XPA ZXDC
Column: pone.0269534.s004.docx-0-Gene_Symbol; pone.0269534.s005.docx-2-Gene_Symbol
Caption: feature type “exon” in HTSeq (Fig 4). The additional 49 genes from this analysis (**S3 Table**)  Differentially expressed genes between high feed efficiency (HFE) and intermediate feed efficiency (IFE) chickens exclusively found using gene feature type.(DOCX)  Click here for additional data file

Paper: PMC9249230
